Paper: PMC2749008
Source: Rummagene, which extracts columns of genes from supplementary tables. Genes are given as human symbols even where the study used another organism, and not in the table's order.

Column: v1.xml-Table_1-Biomarker
Genes (5): AKR1C1, AZGP1, CD46, LAMA2, PRG4
